Paper: PMC8748656
Gene lists read by software from the paper's tables and supplementary files (Rummagene). Names were converted to human gene symbols, whatever the organism studied; row order is not kept.

Column: 41598_2021_Article_4232.nxml--Treatment_type
Genes (5): AQP1, PNMA1, PNMA2, PNMA3, PNMA6A
